Paper: PMC8999002
Gene lists read by software from the paper's tables and supplementary files (Rummagene). Names were converted to human gene symbols, whatever the organism studied; row order is not kept.

Column: ijms-23-03440.nxml--Target
Caption: Of those, 28 papers exclusively investigated specific miRNAs, their function, and targets in SCs (**Table 1**)  List of identified miRNAs sorted by functionTPAFGF9, NTMBDNFNDRG3KLF7STAT 3TGFb1, EPHA4, TIMP3PTENLASS2NAB1XIAPNone identifiedCTHRC1NTN1, DCCVimentinIGF9PRKAG3CNTN2NOTCH1, CCND1EGR2NOTCH1NGFPMP22CDC42, RAC1MBP
Genes (16): EGR2, CNTN2, XIAP, NAB1, NDRG3, CERS2, PRKAG3, PLAT, BDNF, KLF7, NOTCH1, NGF, PTEN, PMP22, MBP, CTHRC1
